Gene lists read by software from the paper's tables and supplementary files (Rummagene). Names were converted to human gene symbols, whatever the organism studied; row order is not kept.

Genes (2194): A1BG, A1CF, A2M, ABAT, ABCA1, ABCB1, ABCC3, ABCC4, ABCD3, ABHD11, ABHD2, ABI2, ABI3, ABLIM1, ABRACL, ACAA2, ACADSB, ACADVL, ACP1, ACP5, ACSL1, ACSL4, ACSL5, ACSM2A, ACSM5, ACSS1, ACSS3, ACTB, ACTG1, ACTN4, ACTR2, ADA2, ADAMTS4, ADAMTS9, ADCY9, ADGRE5, ADGRF5, ADGRG6, ADGRL4, ADH1A, ADH1B, ADH4, ADH5, ADI1, ADM, ADRA2A, AFDN, AFG3L2, AFM, AGPS, AGT, AGXT, AHCY, AHCYL1, AHNAK, AHSG, AIF1, AJUBA, AK2, AKAP1, AKAP12, AKAP13, AKAP7, AKAP9, AKNA, AKR1C1, AKR1C2, AKR1C3, AKR1C4, AKR1D1, AKR7A2, ALAD, ALAS1, ALB, ALCAM, ALDH1B1, ALDH2, ALDH3A2, ALDH4A1, ALDH6A1, ALDH8A1, ALDOB, ALKAL1, ALKAL2, ALOX5AP, AMBP, AMD1, AMOTL2, ANAPC16, ANG, ANGPTL1, ANGPTL3, ANGPTL4, ANGPTL8, ANK3, ANKRD11, ANKRD12, ANKRD44, ANKS1A, ANPEP, ANXA1, ANXA11, ANXA13, ANXA2, ANXA3, ANXA4, ANXA5, ANXA6, ANXA9, AOAH, AOPEP, AOX1, AP1M2, AP1S2, APBB1IP, APEH, APEX1, APLP2, APOA1, APOA2, APOA5, APOB, APOC1, APOC3, APOC4, APOE, APOF, APOH, APOL1, APOL6, APOLD1, APOM, APOOL, APP, APPL2, AQP1, AQP3, AQP9, AREG, ARF1, ARF4, ARFGEF2, ARG1, ARGLU1, ARHGAP12, ARHGAP24, ARHGAP25, ARHGAP26, ARHGAP30, ARHGAP4, ARHGAP45, ARHGAP5, ARHGAP9, ARHGDIB, ARHGEF1, ARHGEF10L, ARHGEF12, ARHGEF18, ARHGEF26, ARHGEF3, ARHGEF40, ARHGEF6, ARID5A, ARL4C, ARL6IP1, ARPC1B, ARPC2, ARPC3, ARPC5, ARRB2, ARRDC2, ARRDC3, ARSD, ARSL, ART4, ASAP1, ASGR1, ASGR2, ASS1, ATF3, ATF4, ATF5, ATM, ATP11A, ATP13A3, ATP1A1, ATP1B1, ATP1B3, ATP2B4, ATP5F1A, ATP5F1B, ATP5F1C, ATP5F1D, ATP5F1E, ATP5IF1, ATP5MC1, ATP5MC2, ATP5MC3, ATP5PB, ATP5PD, ATP5PO, ATP6AP2, ATP6V1A, ATP9A, ATRN, ATXN10, ATXN7L3B, AZGP1, AZIN1, B2M, B3GNT3, B4GALT1, BAAT, BACE2, BAG1, BAG6, BAIAP2L1, BAMBI, BARD1, BASP1, BAZ1A, BBS1, BBX, BCHE, BCL11B, BCL2L1, BCL2L2-PABPN1, BCL7A, BCO2, BEX2, BEX3, BEX4, BHLHE40, BHLHE41, BHMT, BHMT2, BICC1, BICDL2, BIN2, BIRC3, BKGD, BLNK, BMP2, BOK, BRI3, BST2, BTF3, BTG1, BTG2, BTN3A1, BTNL9, C11orf58, C11orf96, C12orf57, C12orf75, C1QA, C1QB, C1QBP, C1QC, C1QTNF1, C1RL, C1S, C1orf162, C1orf198, C2, C2orf72, C3, C4BPA, C5, C5AR1, C5AR2, C5orf15, C6, C6orf132, C7, C8A, C9, C9orf152, CA2, CA9, CACUL1, CADM1, CALD1, CALM1, CALM2, CAMK2D, CAMK2N1, CANX, CAP1, CAPN1, CAPN2, CAPNS1, CAPZA1, CAPZB, CARD8, CARHSP1, CAST, CAT, CAV1, CAV2, CAVIN2, CBLB, CBX3, CBX4, CBX5, CBX6, CCDC144A, CCDC198, CCDC47, CCDC50, CCDC69, CCDC88A, CCDC88C, CCDC9B, CCL2, CCL21, CCL28, CCL3L3, CCL4, CCL4L2, CCL5, CCN1, CCN2, CCNB1IP1, CCND1, CCND2, CCNG1, CCNH, CCNY, CCR1, CCR5, CCT2, CCT3, CCT6A, CCT8, CD14, CD151, CD160, CD163, CD164, CD2, CD226, CD24, CD247, CD36, CD37, CD3D, CD3E, CD3G, CD4, CD44, CD46, CD48, CD52, CD53, CD55, CD59, CD6, CD63, CD69, CD7, CD83, CD84, CD8A, CD8B, CD93, CD96, CDC42EP1, CDC42EP3, CDC42EP4, CDC42SE2, CDC50B, CDH1, CDH2, CDH5, CDH6, CDIPT, CDK14, CDKN1C, CDO1, CDS1, CDV3, CEBPD, CELF2, CEMIP2, CEP170, CEP57, CEP70, CES1, CFAP221, CFAP36, CFB, CFH, CFHR1, CFHR3, CFHR4, CFL1, CFLAR, CFP, CFTR, CGN, CGNL1, CHCHD10, CHCHD2, CHD1, CHDH, CHMP3, CHMP4C, CHP1, CHST11, CHST12, CHST4, CHST9, CIRBP, CITED2, CITED4, CKB, CKS1B, CLCF1, CLCN3, CLDN1, CLDN10, CLDN14, CLDN3, CLDN4, CLDN7, CLEC14A, CLEC1B, CLEC2B, CLEC3B, CLEC4G, CLEC4M, CLEC7A, CLIC1, CLIC6, CLINT1, CLMN, CLSTN1, CLTA, CLU, CMC1, CMTM3, CMTM6, CNDP2, CNKSR3, CNOT12, CNOT6L, CNPY2, COBL, COL18A1, COL27A1, COL4A1, COL6A2, COMT, COPRS, COQ4, COQ8A, COQ9, CORO1A, COTL1, COX4I1, COX5A, COX5B, COX6A1, COX6B1, COX7A2L, COX7B, COX7C, COX8A, COXFA4, CP, CPB2, CPD, CPE, CPEB4, CPM, CPN2, CPNE3, CPS1, CPVL, CREG1, CREM, CRHBP, CRIM1, CRIP2, CRK, CRP, CRY2, CRYAB, CRYL1, CRYZ, CSDE1, CSF1R, CSK, CSPP1, CSRNP1, CST3, CST7, CTBP2, CTDSP2, CTDSPL, CTNNA1, CTNND1, CTNND2, CTPS1, CTSD, CTSF, CTSH, CTSL, CTSO, CTSS, CTSW, CTXND1, CUEDC1, CUTA, CX3CL1, CXADR, CXCL1, CXCL16, CXCL6, CXCL8, CXCR4, CXCR6, CXXC5, CYB5R3, CYBB, CYC1, CYFIP2, CYP1A2, CYP27A1, CYP2A13, CYP2B6, CYP2C19, CYP2C8, CYP2C9, CYP2D6, CYP2E1, CYP3A4, CYP3A5, CYP3A7-CYP3A51P, CYP4A11, CYP4F3, CYP51A1, CYP8B1, CYRIB, CYS1, CYSTM1, CYTH1, CYTH2, CYTIP, DAB2IP, DAD1, DAG1, DAP, DBNDD1, DCAF6, DCDC2, DCPS, DCTD, DCTN3, DCUN1D1, DCXR, DDAH1, DDAH2, DDI2, DDIT4, DDR1, DDX1, DDX17, DDX21, DEF6, DEFB1, DENND1C, DENND2D, DENND4C, DEPTOR, DGCR2, DGKA, DGKD, DHCR24, DHRS3, DHRS7, DHX15, DIP2A, DLD, DMKN, DNAH5, DNAJB1, DNAJC22, DNALI1, DNASE1L3, DNPH1, DOCK1, DOCK10, DOCK5, DOCK8, DPYS, DRC4, DSC2, DSEL, DSG2, DSP, DST, DSTN, DTNA, DUSP1, DUSP16, DUSP2, DUSP3, DUSP5, DUSP8, DUT, DYNC1I2, DYNC2H1, DYNC2I2, DYNLL1, DYNLRB1, EBPL, ECHDC2, ECI1, ECPAS, EDN1, EDNRB, EEF1A1, EEF1D, EEF2, EEIG1, EEPD1, EFHD2, EFNA1, EFNB2, EGFL7, EGFR, EGLN1, EGR1, EHD3, EHF, EHHADH, EIF1, EIF1AX, EIF1B, EIF3D, EIF3E, EIF3F, EIF3L, EIF3M, EIF4A2, EIF4A3, EIF4B, EIF4G2, EIF4H, EIF5, ELF1, ELF3, ELK4, ELL2, ELOVL7, EMB, EMC10, EMC2, EMC4, EMC7, EMCN, EMP1, EMP2, ENAH, ENDOD1, ENG, ENO1, ENPP2, EOMES, EPAS1, EPB41L1, EPCAM, EPCIP, EPHA2, EPHB6, EPHX1, EPS8, EPS8L2, ERAP2, ERBB2, ERBB3, ERG, ERH, ERICH5, ERN1, ERRFI1, ESAM, ESD, ESRP1, ESRP2, ETS1, ETS2, ETV1, ETV4, EVI2A, EVI2B, EVL, EXT1, F11R, F12, F2, F2R, F8, F9, FABP1, FAIM, FAM107A, FAM110C, FAM133B, FAM171A1, FAM222B, FAM3B, FAM3C, FAM43A, FAM8A1, FARP1, FAT1, FBP1, FBXO25, FBXO9, FBXW11, FCER1G, FCGR2A, FCGR2B, FCGR3A, FCGRT, FCMR, FCN1, FCN2, FCN3, FCRL6, FDFT1, FGA, FGB, FGD4, FGFR1, FGFR2, FGFR3, FGFR4, FGG, FGGY, FGL1, FGL2, FGR, FILIP1, FILIP1L, FKBP1A, FKBP2, FKBP4, FKBP5, FLI1, FLNB, FLRT3, FLT1, FLT4, FMNL1, FMO3, FMO5, FN1, FNBP1, FNBP1L, FNDC3B, FNIP2, FOS, FOSB, FOSL2, FOXA1, FOXA2, FOXN3, FOXO1, FOXO3, FOXP1, FRAS1, FREM2, FRMD4A, FSCN1, FTCD, FTL, FUCA2, FUNDC2, FXYD2, FXYD5, FXYD6, FYB1, FYN, FZD1, FZD4, FZD5, GABRB3, GABRE, GABRP, GADD45B, GADD45G, GAL3ST1, GALNT15, GALNT18, GALNT4, GAPDH, GATA3, GATA4, GATA6, GATAD1, GBA3, GBP4, GBP5, GC, GCH1, GCLM, GCNT4, GDF15, GFOD1, GGCX, GGNBP2, GGT6, GIMAP1, GIMAP2, GIMAP4, GIMAP6, GIMAP7, GIMAP8, GIPC1, GJB1, GLCCI1, GLG1, GLIPR1, GLIS2, GLIS3, GLRX, GLRX5, GLUL, GLYAT, GLYATL1, GMFG, GMNN, GMPR, GNA13, GNAI2, GNAS, GNB4, GNB5, GNG11, GNG12, GNG2, GNG5, GNLY, GNPTG, GOLGA8A, GOLM1, GOLPH3, GOT1, GPAM, GPC1, GPI, GPR171, GPR183, GPR65, GPR82, GPRC5B, GPRIN3, GPT2, GPX1, GPX3, GRAMD1B, GRAMD1C, GRB10, GRB14, GRB7, GRK2, GSE1, GSTA1, GSTA2, GSTK1, GSTP1, GTF2H5, GTF2I, GTF3C6, GUCD1, GUCY1A1, GULP1, GYS2, GZMA, GZMB, GZMH, GZMK, H1-0, H3-3A, H3-3B, H4C3, H6PD, HAAO, HABP2, HACD2, HACL2, HADHA, HADHB, HAMP, HAO1, HAO2, HBA1, HBA2, HBB, HCLS1, HCST, HDGF, HDLBP, HEBP1, HEBP2, HECA, HERC1, HERPUD1, HES1, HHEX, HIC1, HIGD1A, HINT1, HINT2, HINT3, HIP1R, HK1, HKDC1, HLA-A, HLA-B, HLA-C, HLA-DMA, HLA-DMB, HLA-DPA1, HLA-DPB1, HLA-DQA1, HLA-DQB1, HLA-DRA, HLA-DRB1, HLA-DRB5, HLA-E, HLA-F, HMGB2, HMGCS2, HMGN1, HMGN3, HMOX1, HNF1B, HNF4A, HNMT, HNRNPA1, HNRNPA2B1, HNRNPD, HNRNPF, HNRNPK, HOGA1, HOMER2, HOOK1, HOOK2, HOOK3, HP, HPD, HPGD, HPN, HPR, HPX, HRG, HS1BP3, HSBP1, HSD17B11, HSD17B12, HSD17B13, HSD17B2, HSD17B6, HSH2D, HSP90AA1, HSP90AB1, HSPA1A, HSPA1B, HSPA6, HSPA8, HSPB1, HSPB8, HSPD1, HSPE1, HYAL2, ID1, ID2, ID3, IDH2, IER2, IER3, IER5, IFI16, IFI27, IFI44L, IFI6, IFIT2, IFITM1, IFITM10, IFITM2, IFNG, IFNGR1, IFT22, IFT57, IFT74, IGF2, IGF2BP2, IGFBP1, IGFBP2, IGFBP4, IGFBP7, IKZF1, IKZF3, IL10RA, IL16, IL18RAP, IL1B, IL1RAP, IL1RN, IL20RA, IL27RA, IL2RB, IL2RG, IL32, IL33, IL33R, IL6ST, IL7R, ILK, IMPA2, IMPDH2, INHBB, INPP5D, INSIG1, INSIG2, INSR, INTS10, IPCEF1, IPO7, IQGAP1, IQGAP2, IRAK3, IRF1, IRF2BP2, IRF6, IRS2, ISCU, ISG20, ITGA2, ITGAL, ITGAV, ITGAX, ITGB1, ITGB2, ITGB5, ITGB8, ITIH1, ITIH2, ITIH3, ITIH5, ITK, ITM2A, ITPKB, ITPRID2, ITPRIP, ITSN2, IVD, IVNS1ABP, JADE1, JAG1, JAK1, JAML, JARID2, JCHAIN, JMJD1C, JUN, JUNB, JUND, JUP, KANK1, KANK2, KCNAB2, KCNJ15, KCNJ16, KCNK6, KCNS3, KCTD12, KCTD3, KDELR1, KDM6B, KDR, KDSR, KHDRBS1, KIAA0319L, KIAA1217, KIF12, KIF3B, KIF5B, KIFAP3, KIFC3, KLF10, KLF13, KLF15, KLF2, KLF4, KLF5, KLF6, KLF9, KLRB1, KLRD1, KLRF1, KLRG1, KLRK1, KMT2E, KNG1, KRT18, KRT19, KRT7, KRT8, KRT80, KRTCAP3, KTN1, LAD1, LAIR1, LAMA5, LAMB1, LAMB2, LAMC1, LAMP2, LANCL1, LAPTM4A, LAPTM4B, LAPTM5, LARP1, LATS2, LBH, LBR, LCK, LCP1, LCP2, LDB2, LDHA, LDHB, LDOC1, LEAP2, LECT2, LEPR, LEPROT, LGALS3, LGALS3BP, LGALS4, LGALS8, LGALS9, LGALSL, LGMN, LGR4, LIFR, LIPG, LLGL2, LMBRD1, LMO4, LMO7, LNX2, LONP2, LPAR6, LPGAT1, LPIN1, LPIN2, LPXN, LRATD2, LRBA, LRIG1, LRIG3, LRP10, LRPAP1, LRPPRC, LRRC42, LRRC75B, LSP1, LST1, LTAP1, LTB, LTBP3, LTBR, LTK, LURAP1L, LY6E, LY9, LYAR, LYVE1, MAB21L2, MACF1, MAF, MAFB, MAFF, MAGEF1, MAGI1, MAL2, MAN1C1, MAOA, MAOB, MAP1B, MAP2, MAP3K1, MAP3K13, MAP3K8, MAP4, MAP4K3, MAP7, MAP9, MARCHF6, MARCKS, MARVELD2, MARVELD3, MAT1A, MAVS, MBNL1, MBNL2, MBNL3, MBTPS1, MCCC1, MCL1, MCOLN3, MDH1, MDH2, ME2, MEAF6, MED13, MEF2C, MET, METRN, METRNL, MGAT1, MGAT4A, MGLL, MGP, MGST1, MGST3, MID1IP1, MIS18BP1, MKKS, MLH3, MLPH, MLXIPL, MMP15, MMP7, MMRN1, MMRN2, MOB3B, MORF4L1, MORF4L2, MPC1, MPC2, MPEG1, MPP1, MPST, MRC1, MRFAP1, MRO, MRPL15, MRPL21, MRPL43, MRPS18B, MRPS2, MRPS35, MS4A6A, MS4A7, MSI2, MSN, MT1E, MT1G, MT1M, MT1X, MT2A, MTCH1, MTHFD1, MTTP, MTUS1, MUC6, MXD4, MYADM, MYBL1, MYCBP2, MYCT1, MYDGF, MYL12A, MYL12B, MYLIP, MYLK, MYO10, MYO1B, MYO1C, MYO1F, MYO5C, MYO6, MYRF, NAA20, NAALADL2, NACA, NARS1, NAV2, NAXE, NBEA, NBEAL1, NCK2, NCKAP1, NCKAP1L, NCOA7, NCOR2, NDFIP1, NDFIP2, NDRG1, NDRG2, NDUFA5, NDUFA6, NDUFB10, NDUFB4, NDUFB5, NDUFB6, NDUFB7, NDUFB9, NDUFC1, NDUFS2, NDUFS3, NDUFS4, NECTIN2, NEDD4L, NEDD9, NELFE, NET1, NF1, NFATC2, NFE2L1, NFIA, NFIB, NFIC, NFIX, NFKBIA, NFKBIZ, NHERF1, NHSL3, NIBAN1, NIBAN2, NID1, NIN, NKG7, NKTR, NLRC3, NLRC5, NLRP1, NNMT, NOL3, NONO, NOP53, NOSTRIN, NOTCH2, NOTCH4, NPDC1, NPEPPS, NPM1, NR0B2, NR1H4, NR2F1, NR2F2, NR2F6, NR4A2, NRBP2, NRP2, NUAK2, NUCKS1, NUDT4, OAS2, OAT, OBSL1, OCLN, ODC1, ODF2L, OGFRL1, OIT3, OLA1, ONECUT1, ONECUT2, ORM1, ORM2, OSBPL1A, P2RX5, P2RY1, P4HB, P4HTM, PABPC1, PABPC3, PACSIN3, PAG1, PAH, PAICS, PAIP1, PALM2AKAP2, PALM3, PAPSS1, PAQR5, PARD3, PARD3B, PARD6B, PARK7, PARP14, PARP8, PARVG, PATJ, PAWR, PBLD, PBX1, PCK1, PCLO, PCYOX1, PDCD4, PDE2A, PDE4B, PDE7A, PDE8A, PDE9A, PDGFC, PDGFD, PDHA1, PDIA5, PDK4, PDLIM1, PDZD8, PDZK1, PDZK1IP1, PEA15, PECAM1, PELI1, PERP, PFN1, PGAP4, PGK1, PGRMC1, PHF3, PHGDH, PHLDA1, PHLDB2, PHYH, PIAS1, PIGR, PIK3AP1, PIK3IP1, PIK3R1, PIK3R5, PIM3, PIP4K2A, PIP4P2, PIPOX, PITPNC1, PKD2, PKHD1, PKP4, PLA2G2A, PLAAT4, PLAC8, PLAUR, PLCB2, PLEK, PLEKHA1, PLEKHA5, PLEKHA6, PLEKHB1, PLEKHO1, PLG, PLIN2, PLLP, PLOD2, PLPP2, PLPP3, PLSCR1, PLTP, PLXDC2, PLXNB1, PLXNB2, PLXND1, PMEPA1, PMM1, PMPCB, PNKD, PNPLA2, PNPLA3, PNRC1, POF1B, POGK, POLDIP2, POLR2J3, PON1, PON2, PON3, POU2F2, PPA1, PPARGC1A, PPCS, PPDPF, PPFIBP1, PPIA, PPIC, PPL, PPP1CB, PPP1R11, PPP1R13L, PPP1R16A, PPP1R18, PPP2CB, PPP2R5C, PPP4R2, PRCP, PRDM1, PRDX3, PRDX4, PRDX5, PREX1, PRF1, PRG4, PRKAA2, PRKAB2, PRKACB, PRKCB, PRKCH, PRKCQ, PRKX, PRNP, PROC, PROM1, PROSER2, PROX1, PROZ, PRPF38B, PRPSAP1, PRR15L, PRRC2C, PRRG4, PRSS23, PSAP, PSAT1, PSD3, PSMB1, PSMB10, PSMB4, PSMC5, PTAR1, PTBP1, PTCH1, PTGER2, PTGER4, PTGES3, PTK2, PTK2B, PTMS, PTP4A1, PTP4A2, PTPN1, PTPN11, PTPN13, PTPN14, PTPN22, PTPN3, PTPRB, PTPRC, PTPRCAP, PTPRD, PTPRE, PTPRF, PTPRK, PTPRM, PTTG1IP, PUF60, PUM1, PURA, PVR, PVRIG, PWWP3B, PXN, PYHIN1, RAB10, RAB14, RAB17, RAB20, RAB25, RAB27A, RAB2A, RAB31, RAB32, RAB3IP, RAB4A, RABGGTB, RAC1, RAC2, RACK1, RAD23B, RAD50, RAN, RAP1A, RAP1B, RAP1GAP, RAPGEF1, RAPGEF2, RARRES2, RASA2, RASAL3, RASD1, RASGRP1, RASGRP2, RASIP1, RASSF4, RASSF5, RASSF7, RASSF8, RASSF9, RBBP7, RBFOX2, RBM25, RBM38, RBM47, RBMS1, RBMS3, RBP1, RBPJ, RBPMS, RCAN1, RCL1, RCSD1, RDH11, REEP5, REEP6, REL, RELN, RESF1, RETREG1, RFC1, RFLNB, RGCC, RGN, RGS1, RGS10, RGS2, RGS3, RGS4, RHBDD2, RHBDF1, RHOB, RHOBTB3, RHOG, RHOH, RHOU, RHPN2, RIC3, RIDA, RILPL2, RIPOR2, RNASE1, RNASE6, RNASET2, RND3, RNF103, RNF115, RNF125, RNF128, RNF130, RNF19A, RNF213, RNF5, ROBO4, ROCK1, ROCK2, RORA, RPGR, RPL10, RPL10A, RPL13A, RPL14, RPL15, RPL17-C18orf32, RPL18, RPL23A, RPL27A, RPL28, RPL3, RPL30, RPL34, RPL35, RPL36A, RPL37, RPL37A, RPL38, RPL39, RPL4, RPL5, RPL6, RPL7, RPL7A, RPL8, RPLP0, RPLP1, RPLP2, RPS11, RPS12, RPS14, RPS15A, RPS19, RPS20, RPS25, RPS26, RPS27, RPS27A, RPS28, RPS29, RPS3, RPS5, RPS7, RRAGA, RRAS2, RSPH3, RTKN, RTL8C, RTN3, RUNX3, RUSC2, S100A10, S100A13, S100A14, S100A4, S1PR1, SAA1, SAA2, SAA4, SACK1F, SAMD9, SAMD9L, SAMHD1, SAMSN1, SAP18, SARAF, SASH1, SASH3, SAT1, SAT2, SATB1, SBDS, SCARB2, SCD, SCD5, SCGN, SCML4, SCNN1A, SCOC, SCRN1, SDC1, SDC4, SDCBP, SDHA, SDS, SEC11A, SEC14L1, SEC14L4, SEC31A, SEL1L3, SELENBP1, SELL, SELPLG, SEMA3E, SEMA4D, SEMA5A, SEPTIN1, SEPTIN6, SEPTIN7, SERINC2, SERINC3, SERPINA1, SERPINA11, SERPINA4, SERPINA5, SERPINA6, SERPINB9, SERPINC1, SERPIND1, SERPINE1, SERPINF1, SERPINF2, SERPING1, SET, SETBP1, SETX, SEZ6L2, SFMBT2, SFRP5, SGCB, SGK1, SGPP1, SH2B3, SH2D1A, SH2D2A, SH2D3C, SH3BGRL3, SH3BP4, SH3KBP1, SH3YL1, SHANK2, SHANK3, SHISA5, SHROOM1, SHROOM3, SHTN1, SIAE, SIRPG, SKAP1, SKAP2, SKIC3, SKP1, SLA, SLAMF6, SLAMF7, SLC10A1, SLC11A2, SLC12A2, SLC12A7, SLC13A5, SLC16A7, SLC17A4, SLC1A1, SLC20A1, SLC22A1, SLC22A7, SLC25A23, SLC25A3, SLC25A37, SLC25A4, SLC25A5, SLC27A2, SLC27A5, SLC2A13, SLC2A2, SLC2A3, SLC30A9, SLC35F2, SLC37A4, SLC38A4, SLC39A1, SLC40A1, SLC43A1, SLC43A3, SLC44A3, SLC48A1, SLC4A4, SLC5A1, SLC6A1, SLC6A19, SLCO2B1, SLFN5, SLPI, SMAD4, SMAD5, SMAD6, SMAP2, SMARCA4, SMARCA5, SMARCD2, SMARCE1, SMC5, SMCHD1, SMIM14, SMYD2, SNAP25, SNRK, SNRPD3, SNRPE, SNRPN, SNTB2, SNX10, SNX3, SOBP, SOCS2, SOCS3, SOD3, SORBS2, SORD, SORL1, SORT1, SOX4, SOX6, SOX7, SOX9, SP1, SPAG16, SPARC, SPARCL1, SPART, SPATA6, SPATS2L, SPCS1, SPIN1, SPINT1, SPINT2, SPN, SPNS2, SPOCK2, SPP1, SPP2, SPR, SPRY1, SPRY4, SPTBN1, SPTSSA, SQSTM1, SREBF2, SRF, SRGAP2B, SRGN, SRP14, SRP9, SRSF10, SRSF3, SRSF7, SSBP3, SSX2IP, ST13, ST14, ST3GAL1, ST6GAL1, STAB1, STAB2, STAP2, STAT1, STAT4, STIM2, STK10, STK17A, STK17B, STK4, STXBP3, STXBP6, SUB1, SUCLG1, SUGT1, SULF1, SULT2A1, SUMO2, SYAP1, SYBU, SYNE1, SYNGR1, SYNGR2, SYNJ2, SYNJ2BP, SYNPO, SYNRG, SYPL1, SYTL2, SYTL3, TAB3, TACC1, TACSTD2, TAGAP, TAP1, TAT, TAX1BP3, TBC1D10C, TBC1D8, TCAF1, TCEA3, TCEAL4, TCEAL9, TCF4, TCF7L2, TCIM, TCP1, TEAD1, TENT5A, TENT5C, TERF2IP, TESC, TEX2, TF, TFG, TFPI, TFPI2, TGFB1, TGFBI, TGIF1, TGM2, TGOLN2, THBD, THBS1, THEMIS, THEMIS2, THSD4, TIE1, TIMP1, TIMP3, TJP1, TJP2, TLCD4, TLE1, TLN1, TLR2, TM4SF1, TM4SF4, TM7SF2, TM7SF3, TM9SF2, TM9SF3, TMBIM1, TMBIM6, TMC4, TMC6, TMC8, TMCC3, TMCO1, TMED10, TMED4, TMED9, TMEM123, TMEM139, TMEM14C, TMEM176A, TMEM176B, TMEM192, TMEM205, TMEM245, TMEM44, TMEM47, TMEM59, TMEM9, TMEM97, TMOD3, TMPRSS2, TMSB10, TMSB4X, TMT1A, TNFAIP1, TNFAIP3, TNFAIP8, TNFRSF12A, TNFRSF1B, TNFRSF21, TNIP1, TNS1, TNS3, TOB1, TOB2, TOMM20, TOR1AIP2, TP53I11, TP53INP1, TPD52, TPGS2, TPI1, TPM1, TPM3, TPM4, TPPP3, TRAM1, TRAPPC4, TRAT1, TRIB1, TRIM14, TRIM2, TRIM22, TRIM28, TRIM56, TRIM8, TRIP11, TRIP6, TRIQK, TRNP1, TSC22D3, TSHZ2, TSPAN18, TSPAN3, TSPAN6, TSPAN7, TSPAN8, TSPO, TSPYL2, TST, TSTD1, TTC3, TTN, TTR, TUBB, TUBB2A, TUBB4B, TUFM, TXK, TXN, TXNIP, TYROBP, UACA, UBA52, UBB, UBC, UBE2D2, UBE2E3, UBE3A, UBL3, UBXN4, UCP2, UGT2B10, UGT2B15, UGT2B4, UGT2B7, UPB1, UPP1, UQCR10, UQCRB, UQCRC1, UQCRC2, UQCRFS1, UQCRH, UQCRQ, USH1C, USP13, USP9X, UTRN, VAMP8, VAPA, VASH1, VASN, VAT1L, VCAN, VCL, VDAC1, VDAC2, VEGFA, VEPH1, VEZF1, VEZT, VIM, VKORC1, VKORC1L1, VMP1, VPS13C, VPS41, VSIG10, VSIG2, VSIG4, VTN, VWA8, VWF, WAC, WARS1, WAS, WASL, WBP2, WDR13, WDR31, WDR6, WDR72, WEE1, WFDC2, WIPF1, WLS, WNK1, WNK2, WWC1, WWC2, WWTR1, XCL1, XCL2, XRCC5, YAP1, YBX1, YIPF3, YWHAB, YWHAE, YWHAQ, ZBED3, ZBTB16, ZBTB20, ZBTB44, ZC3H12A, ZC3HAV1, ZDHHC14, ZEB1, ZEB2, ZFAND5, ZFHX3, ZFHX4, ZFP36L1, ZFP36L2, ZFR, ZKSCAN1, ZMIZ1, ZMPSTE24, ZNF148, ZNF189, ZNF24, ZNF331, ZNF33B, ZNF395, ZNF618, ZNF664, ZNF704, ZSCAN18, ZYG11B
Column: EMS83302-supplement-Suppl_Data_Table_1.xls-Cluster_4-GeneSymbol
Caption: (MaVECs), hepatic stellate cells and myofibroblasts, Kupffer cells, and immune cells (Fig. 1b-d and **Supplementary Data Table 1**)

Paper: PMC6687507 (part 3 of 10)
